Gene lists read by software from the paper's tables and supplementary files (Rummagene). Names were converted to human gene symbols, whatever the organism studied; row order is not kept.

Genes (1069): LDAF1, ACADS, TYRO3, VCAN, SYNE1, GPR153, PAIP2B, YIPF2, PPRC1, CUTC, PCBD1, FKBP5, PRKAA1, TNFRSF1B, COL5A1, TRAPPC8, TIMM44, SMARCA4, METTL26, PDP2, AK3, ASPH, ALDH1B1, TGFBI, MAOB, ARFGAP1, PDK2, ATP5F1D, SPRED1, ADRM1, DHDDS, TMEM98, TRARG1, IFI44, MLST8, HID1, S100A11, POPDC1, PPP1R37, MYOT, ACSL1, AURKAIP1, C1R, PRKG1, CD2AP, ZNF511, C1orf21, DUSP10, NME1, C19orf12, GPX3, RNF111, SRM, THBS3, FAM107B, MRPL38, MAPK6, GTF3C6, CAV2, PIM1, ADISSP, ACADVL, ADD3, ANKRD46, NOL6, TUBB, PPP6R1, CDC42EP1, RORA, NACC1, FAM217B, DIAPH1, FAT1, GUF1, MYBPC2, CCDC80, GALNT1, ATP13A3, CMTM3, ACKR3, HBEGF, PPP1R12B, OSTM1, TNRC18, DIPK2B, EDEM3, SLC19A2, LETM1, ARMC6, FBLIM1, MYOM2, PEMT, PINK1, IFITM2, CD44, NLRX1, SAMD9L, TRIM33, IRAK3, DDX49, NOTCH3, PDHA1, APBB2, KAZN, NAV1, GRK3, PYGL, RBFOX2, RB1CC1, MDH1, SLC25A32, PDLIM5, ZBTB7A, TPM4, ME1, CNNM4, DBT, LRRC8C, MLYCD, LEP, ARHGDIB, CC2D1A, EXOC8, GPI, CS, SUCLA2, MYBBP1A, ACOX1, PPP2R3A, COX6C, TBC1D23, TSPO, TOMM40, HCFC1R1, LIFR, DDX54, TTLL3, FBN1, SLC43A3, TNNI1, ENO3, DNPH1, SMC5, LRP1, RAB32, PCOLCE, FKBP8, MYL2, GIMAP7, BCLAF1, CD164, SASH1, DDIT3, HSD17B4, TPM2, TMEM35B, PRDX3, ACTA1, BLTP3B, CEP170B, CLIP1, MKNK2, SACM1L, VASH1, TMSB4X, IER5, ABHD15, TTN, COX6B1, CLYBL, LDHD, CAP2, DCPH1, MRPL4, IGFBP7, G3BP2, YWHAH, CNOT12, WIPF1, TMOD3, KLF6, GTF2A1, TMTC1, MTARC1, LDB3, FMR1, TECPR1, CYYR1, MATN2, PHIP, SECISBP2L, CERT1, DES, WIPF3, DENND2B, TMED5, NEGR1, PHPT1, SVIL, AKT2, TMEM38A, FNBP1L, RASD1, GPT2, DPYSL3, POLRMT, IRAG1, ELMOD3, TMUB1, PIK3CB, VPS37A, GIPC1, UQCRH, RNH1, PLOD2, BCKDHA, ATRX, EEF1A2, HTRA1, BTN3A3, NFAT5, SHISA5, SERPINH1, SLC1A5, CRTC2, PLAC9, CANX, RMDN3, LTBP1, CES1, SPEG, IRS2, ACVR1C, TUBB6, MBD3, ZNF710, GIMAP4, MCM3AP, PLEKHG5, NOP16, HACD2, ACTN1, DPYSL2, PRKCD, FZD6, VASP, CDC37L1, SOD3, RABAC1, MAPRE2, RPS6KC1, SGSM2, GBP4, FLNC, CCDC124, KLC2, MAP3K10, TM7SF2, MTX1, MYC, SHROOM4, DUS1L, BTN3A2, FNIP1, PRDX6, BAD, MTRR, PIK3C2A, CNTFR, GNB4, CRIP1, MAP7D1, NKTR, NEDD9, TMEM150A, AHCTF1, MRPL19, CTIF, AGTR1, SLC25A33, MPC1, SNTA1, FBXW5, RRP1B, BCL2, HADHB, FOXO3, ADAMTS2, CSAD, SEMA3C, RBM42, NEURL4, SEC24D, CALHM5, PCYOX1, GIMAP1, TMEM259, PRDX2, ROMO1, H6PD, SYNPO2, TRIM28, HADH, LDB2, ESYT1, PPIB, RERG, MYOZ1, OSTF1, DCXR, ENDOG, TRAF7, RHOJ, LDLRAD3, ATP2A1, AGPAT2, ACO2, EPS8, SETD1A, ABHD17A, HMCN2, NOP56, AKAP8L, FLT1, DNAJB14, PRRX1, HPS1, TMEM164, SCOC, CASQ2, LDHA, GALNT2, PECR, COL1A2, DDIT4, GPD1, ACAP2, GRB10, MPG, TNNT1, MN1, MAP3K6, DOCK9, FN1, AMD1, SLIT3, SETBP1, TECR, GIMAP8, RBM24, TGFBR3, FGFRL1, CASQ1, DNAJB5, LPAR6, TKT, NELFE, IL4R, AK1, FHOD3, USP10, SOD2, ZBTB17, PRXL2A, COL12A1, CIDEC, EGR1, CNN3, GPC1, SPAST, C5orf22, PEX14, PLCL1, XIRP2, GNAI2, NSMAF, NECAP2, SGCA, ANO5, HGS, MYL1, UBR3, EPDR1, THBS1, CX3CL1, IFI44L, ARHGDIA, BOC, SORT1, GBE1, DOCK6, IDH2, DCHS1, ZMYM2, DDX3X, BMPR1A, RC3H1, NUBPL, MED15, EHD2, GIMAP6, CHP1, TTC3, KLHL41, RCAN2, PGLS, PAWR, PGRMC1, RAB34, RHOT2, BZW2, APPL2, COQ9, SLC31A2, PELI2, SAT1, PPARG, MYL9, TCIM, CRAT, CAND2, GADD45GIP1, C1QTNF5, APOLD1, FAM89A, NR4A1, FASTK, IDH3A, RASSF4, SLC16A1, CLCN7, RGL1, RAB9B, OPA1, HOXA10, MRPL12, TRDN, PKM, PPM1J, MECR, PCDH18, PSMD8, BCKDHB, CMTM6, MPST, WASF3, NDRG1, COL6A2, AKAP6, MMP14, HSPB6, TBC1D16, DDX5, SPARC, ATP5PB, ADH1B, FAM50A, GYPC, SLC7A6, PLIN4, FAM234A, MIB1, FPGS, MICALL1, TSHZ2, SH3KBP1, OLFM2, AREL1, EXOC6, SH3BGR, GOT2, MRPS26, PHF23, ALKBH5, C2orf69, PLEKHM2, TST, MYL6B, MYL3, VIM, ELOVL5, LUM, ALAD, NSDHL, NOSIP, PLEKHG2, C3, CACNA2D1, WHAMM, AKR1C1, ECM2, GPS2, MYH1, NFIL3, EDNRB, ASPN, BCAM, ANK2, TACC1, QSOX1, INPP4B, LSM14A, IL33, LONP1, ZNF219, MTSS1, GATD3, PIK3R1, LPIN1, THBS4, JAG1, CKM, PDXK, PLS3, PLPP7, ACAA2, MTFR1L, NDUFAF1, TUBA8, TNFSF10, MAZ, MAOA, SGCB, PXDN, WBP1, TCEAL9, PGM1, DUSP1, FXYD5, ARID5B, TUBG1, CDH5, AUP1, DTX3, MAN1A1, TUBB4B, RETSAT, OAS2, SUPT16H, SORBS1, SNN, PDLIM3, EML1, TMF1, ACO1, NR3C2, FBRS, ASPA, HOOK2, ZNF189, CYBRD1, IFITM3, MRPL41, ACTB, CMIP, DECR1, SYNM, NMT2, HIF1A, NDUFB7, RRS1, ATP8B2, FYCO1, ADIPOQ, PLSCR4, TRIP6, ZNF787, FAM241A, SMTN, STK39, OLFML2B, WBP1L, CHPT1, AK4, MTPN, MAP2K2, ADAM33, COMMD4, NT5E, IMPDH1, STK17B, EPB41L4B, LMF2, DPP3, PELI1, SCRN2, CCDC69, RAPGEF5, ACSM5, TSPYL2, POLR2E, EIF5A, PPP1R14B, CCDC71L, PRKAA2, RAVER2, HIBCH, TUBA1A, MYBPC1, RPS6KB2, SDC2, COL6A1, THBS2, AFF3, MYH2, PRKAR2B, GCLM, MOCS1, PRKD2, MRGPRF, RANGAP1, LMNB2, SPPL2B, SLC25A36, AKR1C2, PLEKHG1, ZFR, SLC19A3, PLEKHA5, C2CD2, ETFB, CEP20, MYOZ2, TSKU, GYS1, LAMB3, SLC35F6, GALNT16, DBNDD2, ATF2, CCNL2, PTGES2, EGFR, ALDH1L1, GABPA, FBLN1, IDH1, ETFRF1, CTSD, PLN, TOP2B, DHTKD1, TNFSF12, S1PR1, RO60, HIPK3, CSPG4, MGAT1, TFE3, IFI16, TBC1D15, MAML2, SLC25A6, ATAD3A, AGL, DCN, USP53, HSD17B11, TARS1, ACOT1, MECOM, CDH13, GLRX, GPR180, ABLIM2, COX5B, NRBP2, ECH1, RAB2A, AKAP17A, RBL2, TLE2, RWDD4, LIN7C, IL1R1, NTRK3, MVB12B, COQ2, LPP, MMRN2, LGALS3BP, PYGM, CSNK1G2, NIBAN1, SCARA3, BCL6, BRPF3, COLGALT2, TCIRG1, ALDH4A1, ELP5, CAMSAP2, APLNR, DCUN1D1, PLIN1, NCOA3, RAB31, CEP85, BGN, LGALS1, GSN, CAPRIN1, ISOC2, GPX1, TNNC2, PRELID1, ASS1, TNC, TNNC1, LIPE, TSR3, SEMA5A, MSRB1, SPARCL1, CTHRC1, ECI1, INTS1, PGP, RHOC, MARK2, DIS3L, SRL, NRIP1, ZFTRAF1, UBE2H, SLC35A3, FLNB, FGD5, SPIRE1, SYNPO, PML, EHD4, TNFAIP3, FES, PLIN2, STK11, FOXO1, ISLR, AKT1, HK1, ETFA, SZT2, EMCN, DHRS7B, RICTOR, NDUFS8, ECHDC1, ST3GAL1, DLAT, PEBP4, MYH7, HIBADH, CCM2, TMED7, GTPBP6, TCEA3, ALKBH7, SYNE3, SNU13, ARSD, DAP, TIMP2, MORC3, NECTIN2, TTC4, PTGIS, WNK2, ARHGEF10, RSPO3, MPP7, RNF11, C1QTNF1, DLD, SPIN1, CAPN3, NYNRIN, MYO9B, DVL1, UBXN4, ENO1, PTAR1, MIER1, NNT, CEP350, NDFIP2, ANXA2, THOP1, PDK4, SCARA5, NAB1, AKAP12, ADCY3, STBD1, TNNT3, GADD45B, SLC30A7, WIZ, TSSC4, TRAF3IP2, FOS, UBXN6, SHARPIN, SNRNP70, ATN1, TEK, SYNPO2L, ACTN2, COL18A1, PCCB, EPN1, RIOK3, MGAT3, LRATD2, COX8A, CAMK2B, PDGFB, AKAP8, GPATCH4, MYH14, NBL1, PMM2, WWTR1, ALDH9A1, ZC3H11A, PNPLA4, OXCT1, MCCC1, LTBP4, ECHDC3, HDGFL3, TPM1, REPIN1, NEDD1, FADS1, IFIT1, AGRN, TES, TNIP1, RNF123, AMIGO2, ELK3, PDLIM7, COL1A1, GLUL, IGDCC4, FBXL17, ZEB1, AXL, STARD10, ACADM, YARS1, PDP1, STAT5A, AOC3, ACTG1, PSMD13, DTNA, CDKN1A, BAG4, NTN4, ACSS2, PTPN23, TMEM47, CHRDL1, ARHGAP12, PDLIM2, MGRN1, TOMM40L, ADAM23, HIPK2, AKT3, MYL11, ABCA8, FASN, FAM3C, KLF15, FRMD4A, SLC25A4, JUNB, LOXL2, NRP2, ACACB, CLIC1, SOCS3, POLR3E, UGCG, PPP1R15A, GPAM, NEB, SH3BGRL3, CALHM2, LMOD1, GUCY1B1, STEAP2, DNAJC13, SCN4B, TAPT1, GRK2, MRC2, TBC1D9, KCNJ11, ZBTB44, S100A10, NRAP, LDLR, RBL1, EMILIN1, CHSY1, MDFIC, STING1, SLC25A20, UAP1, ZFP36, MID1, CD151, PNPLA6, DOCK1, JPH2, SREK1, FAM78A, ADGRL4, TSC2, MTHFD1, COX11, SEC16A, NGLY1, CA3, HADHA, RCN3, ARHGEF25, PPFIA1, ECSIT, PLEKHO2, CHLSN, SRSF11, CAV1, CHD4, ARHGEF11, PCYT2, MCAM, TSPAN13, DMTN, RABL6, HTATIP2, SIRT1, TUBA1B, CPT2, BCL2L13, PISD, CAMK1, CNOT1, OSMR, ITIH5, AXIN1, MYH9, A2M, HSPBP1, DHCR7, PRR12, SIX1, PPM1L, TRIM7, AFAP1, ETFDH, TNNI2, GLIPR2, AOX1, NDUFC1, CTTNBP2NL, THRSP, MAPK8IP3, PITPNC1, ERG, RXRA, LPCAT2, EXOC5, TMEM119, NFIX, LDHB, DLG1, RPS19BP1, DNAJC21, CARS1, SFXN3, DBI, NID2, ANGPTL4, TBCB, CLUH, USP31, SYDE1, CHCHD10, POR, BAG6, ANXA1, EDC4, SORBS2, NCLN, AHR, NDUFV3, CPQ, AAMDC, DAB2, MRAS, PI4KA, CPTP, MAGED2, TUBA1C, SLC25A10, ACOT2, SPTAN1, PTEN, S100B, SLC29A2, PPM1B, MYOZ3, MYSM1, LSS, GPT, FNDC4, MB, FOSB, TCAP, CCN1, NOL4L, PLXND1, MEF2C, BNIP3, DNAJC2, PLEKHJ1, GLRX5, MAFG, CKMT2, FAM91A1, UBE3A, TRIM22, JUND, PTPRG, COBLL1, CEBPB, LRCH4, FKBP10, ABCA1, MYOM1, RNF122, CLIP4, BNIP3L, ZDHHC5, PCGF5, MYORG, PDE5A, JPT1, P4HB, SLC30A9, ECHS1, MGST1, NANOS1, AKR1C3, SCAF1, OGDH, FSTL1, UQCC2, FADS2, IBTK, TCOF1, UQCRC1, RNPEPL1, GPATCH11, DPP9
Column: PHY2-12-e15995-s004.xlsx-Network_genes-Unnamed_4

Genes (147): AKR1C2, AKR1C3, FKBP5, ACACB, RASD1, NSDHL, KLF15, CEP350, BNIP3, ARSD, MKNK2, PTEN, STK17B, ST3GAL1, PPM1L, PDP2, FOXO1, POR, PPM1B, NCOA3, PTPRG, MAN1A1, ABCA1, LPP, GPX3, PRDX6, FGFRL1, LIFR, PLIN2, GPR153, AGTR1, ACSL1, CHP1, PEMT, CTIF, MPST, EGFR, CSPG4, AKT3, ACOX1, TGFBR3, GLUL, SPARCL1, IRAK3, C1orf21, SLC25A10, USP53, AGPAT2, MAML2, TBC1D16, BCL2L13, RXRA, EPB41L4B, HACD2, HSD17B11, NRIP1, BNIP3L, HIPK3, EDNRB, SLC19A2, EPS8, PRKCD, MRAS, MLYCD, TACC1, CEBPB, MYH14, PDK4, TIMM44, MTSS1, SHROOM4, TYRO3, CNTFR, AKR1C1, RWDD4, BAG4, AREL1, TSPYL2, IRS2, DOCK9, HIPK2, C1QTNF1, RAB2A, SLC31A2, SORT1, GPATCH11, ACVR1C, AHCTF1, ABHD15, TKT, FNDC4, PISD, GRB10, STK39, FASN, DCXR, CLUH, RASSF4, MYORG, TSKU, DDIT4, RMDN3, ADH1B, SLC29A2, GBE1, CDC37L1, EXOC8, GCLM, FOXO3, ECHDC3, H6PD, MOCS1, LPIN1, BCL6, ZNF189, CERT1, DCUN1D1, PDXK, WASF3, PSMD8, CHPT1, TMTC1, SNN, MAOA, ABLIM2, WBP1L, ARID5B, APPL2, RETSAT, CLIP4, GTPBP6, DHDDS, HOOK2, NANOS1, PIK3R1, C19orf12, STAT5A, DLG1, TMEM150A, SASH1, AOX1, SORBS1, ANGPTL4, MAP3K6, SLC7A6, SLC25A33, LETM1
Column: PHY2-12-e15995-s005.xlsx-Adipose_Gluc-ins-AMPK_vs_BMI-Unnamed_5; PHY2-12-e15995-s005.xlsx-Adipose_Gluc-ins-AMPK_vs_T2D-Unnamed_5; PHY2-12-e15995-s005.xlsx-Muscle_Gluc-ins-AMPK_vs_T2D-Unnamed_5

Paper: PMC10984804 (part 2 of 2)
